Paper: PMC3559347
Source: Rummagene, which extracts columns of genes from supplementary tables. Genes are given as human symbols even where the study used another organism, and not in the table's order.

Column: pone.0055199.s010.docx-0-Abbreviation
Caption: induced by IFNγ (position 21, not shown in Figure 2d, position 25 in Supplementary **Table S6**)  Fifty cytokines with the highest reduction in expression upon incubation of PBMCs with isu peptide polymers. The order is the result of a microarray comparing RNA from PBMCs incubated with the isu peptide homopolymer and from PBMCs incubated with medium. The expression of 27,000 genes was analysed.(DOCX)  Click here for additional data file
Genes (47): A2M ACP5 ADORA3 ALDH1A1 APOC1 ASGR1 ASRGL1 CAMP CD101 CD163L1 CD302 CD36 CEBPA CLEC10A CPVL CXCL10 CXCL9 DHRS9 EPHB2 FABP3 FCN1 FCN2 FGL2 FOLR2 FUCA1 GPNMB GPR34 HS3ST2 KCNJ5 LGMN MNDA MS4A6A MS4A6E NLN OSBPL1A PMFBP1 PTGFRN RNASE1 RNASE6 SDC3 SELENOP SERPING1 SIRPB1 TLR7 TREM2 TSPAN4 VSIG4

Column: pone.0055199.s009.docx-0-Abbreviation
Caption: highest expression at the mRNA level after 24 hrs (result of the microarray, Supplementary **Table S5**)  Fifty cytokines with the highest increase in expression upon incubation of PBMCs with isu peptide polymers. The order is the result of a microarray comparing RNA from PBMCs incubated with the isu peptide homopolymer and from PBMCs incubated with medium. The expression of 27,000 genes was analysed.(DOCX)  Click here for additional data file
Genes (47): ADGRE3 AQP9 ARNT2 C1QTNF1 CA12 CCL20 CCL3 CCL3L1 CXCL1 CXCL13 CXCL3 CXCL5 CXCL6 CXCL8 DNER EREG F3 G0S2 HAS1 IL1B IL24 IL36G IL6 INHBA INSM1 KRT86 MCEMP1 MMP1 MMP12 MMP14 NDP PI3 PTGES PTGS2 RETN RPRD2 SCG5 SERPINB7 SH3PXD2B SLC16A10 SPRR2F TFPI2 THBD TM4SF1 TNIP3 TREM1 VCAN
